Gene lists read by software from the paper's tables and supplementary files (Rummagene). Names were converted to human gene symbols, whatever the organism studied; row order is not kept.

Genes (371): A2M, ABCA4, ABCC5, ABCG5, ABCG8, ABHD1, ABHD6, ACACA, ACACB, ADAMTS4, ADAMTS5, ADCY10, AHR, AIF1L, AK4, ALDH1L2, AMN, AMPD2, ANGPTL3, ANGPTL4, ANK3, APCDD1, AREG, ARG2, ARHGAP23, ARHGEF10L, ARHGEF40, ARHGEF5, ARTN, ASCL1, ASNS, ASPG, ASPM, ATP4A, AURKA, BCAS1, BCL2L2, BIRC5, BLTP3A, BMAL1, BRCA1, BRD10, C7orf57, CA3, CABYR, CANT1, CAPN11, CATIP, CAVIN1, CBR3, CCL2, CCL24, CCN1, CCN2, CCNF, CD70, CDC20, CDCA3, CDCA5, CDH1, CDKN1A, CDKN2C, CENPE, CENPF, CERS6, CES4A, CFAP263, CFAP90, CGREF1, CHD9, CHRM1, CILK1, CKAP2, CNN1, COBLL1, COL27A1, COLGALT2, CPEB1, CPXM2, CREB3L3, CREBRF, CTRC, CXCL17, CYB5R2, CYP11A1, CYP26B1, CYP4F11, CYP7A1, DDIT4, DDO, DDX4, DIPK1A, DIRAS3, DNER, DOP1B, DTX1, DUSP26, DUSP4, DUSP8, DYNC1I1, DYRK1B, ECEL1, ECT2, EFNA1, EGR1, EIF2AK3, ENC1, ENTREP1, ERBB2, EREG, ESPL1, EXOC3L4, EXPH5, EXTL1, FADS1, FADS2, FAM217A, FBP2, FBXL14, FETUB, FGD5, FGF21, FICD, FNDC4, FOSL1, FOXA3, FOXM1, FZD10, GABRR2, GADD45G, GARIN1A, GATA4, GCKR, GCLC, GDE1, GDPD1, GHR, GK, GLDC, GNE, GNMT, GPCPD1, GPNMB, GPR37, GPRC5A, GPX3, GRHL1, GRID1, GSTA3, GSTO1, HACD4, HAL, HAPLN3, HBD, HDC, HEYL, HJURP, HMGCR, HMX2, HSD17B2, HSF2BP, IGF1, IGFALS, IL17B, IL1R2, IL1RN, INMT, INTS7, IP6K2, IQCN, IRS1, IRX3, ISM1, JAML, JMJD1C, KCNH3, KCNJ2, KEL, KHDC3L, KIAA0753, KIF20A, KIF22, KIF2C, KIFC1, KLF15, KLF9, KLHL24, KLHL25, KMO, LCN1, LGI4, LGR4, LGR5, LIPG, LOXL4, LPIN1, LRATD1, LRATD2, LRFN4, LRIG1, LRP2, LRP6, LRRC32, LRRC73, LURAP1L, MAN2C1, MAP2, MARCO, MEGF11, MEP1B, MFSD2A, MKI67, MMP11, MOB3C, MOGAT3, MXD3, MYO7B, MYOM1, N4BP2, NDNF, NES, NIPAL1, NPR3, NR4A1, NUMB, OAT, OBSCN, OLR1, OVCH2, P2RX4, PALLD, PAQR9, PCDH8, PDE1B, PDE4C, PDK4, PDZK1IP1, PHYHIPL, PI16, PKHD1, PKLR, PLAUR, PLB1, PLD1, PLIN2, PLIN4, PLK3, PLVAP, PPARGC1A, PPDPFL, PPP1R1A, PPP1R3B, PPP1R3C, PRC1, PRR11, PRSS3, PRSS35, PRSS53, PSRC1, PTPRZ1, PXDC1, PYCR1, PYROXD2, RAB30, RAP1GAP, RBP2, RCAN1, RGS16, RHOBTB3, RMDN3, RNASE1, RNASE13, RNF103, RNF125, RNF183, ROR2, RORA, RRH, RSPRY1, RTP5, RXRG, S100A12, S1PR3, SCGB1A1, SCTR, SDSL, SEC14L3, SELP, SEMA4B, SERPINA3, SERPINA6, SERPINE1, SHROOM1, SIK1, SIK2, SIX1, SLC13A5, SLC17A2, SLC17A4, SLC22A10, SLC22A16, SLC22A2, SLC22A5, SLC25A25, SLC25A30, SLC25A33, SLC25A34, SLC25A48, SLC2A12, SLC2A2, SLC2A5, SLC30A3, SLC43A2, SLC45A3, SLC6A12, SLC6A20, SLC7A5, SLC9A3, SLCO4A1, SMAD1, SMPDL3B, SNCAIP, SPAG5, SPATA20, SPIDR, SPOCK1, SPTY2D1, STEAP4, STK10, STMN1, SULT1C2, SULT1C3, SULT1E1, SYBU, SYCE1, SYNJ2, TAFA5, TBC1D30, TCAIM, TGM5, THBS1, THRSP, TICRR, TIMD4, TLE1, TLE4, TMEM120A, TMEM41A, TMEM45A, TMEM98, TNFRSF12A, TNS4, TOP2A, TPX2, TREM2, TRIB1, TROAP, TUFT1, TXNL4B, UBE2C, UGT2A3, USF3, USH1C, VNN1, WFDC2, WNT5B, XPO1, ZDBF2, ZDHHC8, ZNF474, ZNF608
Column: 1471-2164-13-193-S3.xls-Sheet1-SDE_genes_in_RNA-seq; 1471-2164-13-193-S2.xls-Sheet1-Human_Gene_Name
Caption: We previously analysed the same MNEB and SNEB liver RNA samples using the Affymetrix 2**3**  Additional file 3Comparison of microarray and RNA-seq SDE genes  Click here for file

Genes (226): ABCD4, ABCG8, ABHD1, ACACA, ACADSB, ACADVL, ACP2, ACSM1, ADAMTS4, AGO3, AHSG, AIG1, AK6, AKR1A1, ALG13, ANGPTL4, AOX1, AP5S1, APOA1, AQP3, ARHGEF10L, ARHGEF12, ARL4D, ARL6IP5, ARV1, ATG101, BCKDK, BTG3, C1GALT1, CA3, CADM1, CCL19, CCN2, CD14, CD36, CD69, CDK7, CFAP20, CHGB, CHPT1, CHUK, CIAPIN1, CIB1, CITED1, CLDN15, CLIC1, CMPK1, CNIH1, CNN1, COLEC11, COPB1, COQ3, COX6B1, CREB3L3, CRYBB1, CXCL12, CXCR4, CYLD, CYP2E1, CYP2U1, DCN, DDO, DEFB4A, DENND2D, DHRS7, DIRAS3, DNTTIP2, DPP4, DPYD, DSG1, DZIP3, ECD, EFNA1, EIF4EBP1, ENPEP, ERGIC1, ERRFI1, ETFRF1, FABP1, FADS2, FADS6, FARS2, FBXL14, FBXO9, FCGRT, FLAD1, FOS, FOXA3, FUBP1, FXR1, GCLM, GDE1, GJA1, GJC1, GNS, GPBP1, GRHL1, GRPEL1, GTF2H1, GYG1, HACD4, HADHA, HAT1, HBB, HDC, HMGN4, HPRT1, HSD17B2, HSF2BP, HSPB8, ID2, IDH1, IGIP, IL1RN, INTS7, IP6K1, ITFG1, LAPTM4A, LEAP2, LGALS3BP, LGMN, LRRC28, MCTS1, MIS12, MON1A, MRPS35, MTIF2, NET1, NFIA, NFYB, NMNAT1, NQO2, NR2F1, NR4A1, NUDT17, OAT, ODC1, OLFML3, OPTN, OSGIN1, OTC, OXSM, P2RX4, P2RY1, P4HA2, PARP9, PDCD4, PDLIM1, PDRG1, PKLR, PLAUR, PLIN2, PNPLA2, PPM1B, PRPSAP2, PRSS35, PSMA7, PSMB3, PSMC2, PSMD5, PSME2, PTGR1, PTGR3, PTH1R, PYROXD2, QNG1, RAB30, RAMP1, RBM14, REEP5, RGS16, RIOX2, RMDN3, RNASEH2C, RNF128, RPAIN, RPL10A, RPL13, RPL18, RRP15, RXRG, SCARB1, SDF4, SEC16B, SELENBP1, SELP, SERINC2, SERPINE1, SH3BGRL3, SIRT5, SLC17A2, SLC25A20, SLC25A33, SLC25A4, SLC25A40, SLC25A6, SLC37A4, SMAD2, SMAP2, SNRNP40, SPARCL1, SPAST, SPATA20, SSR3, STAMBP, STAP2, STARD4, STX5, TAFA5, TAGLN2, TDG, TERF1, TIMD4, TM4SF1, TMEM120A, TMEM135, TMEM50B, TMEM68, TTR, TUBB6, TXNL4A, UMPS, VKORC1, VMP1, ZBTB18, ZDHHC3
Column: 1471-2164-13-193-S3.xls-Sheet1-SDE_genes_in_Microarray
Caption: We previously analysed the same MNEB and SNEB liver RNA samples using the Affymetrix 2**3**  Additional file 3Comparison of microarray and RNA-seq SDE genes  Click here for file

Genes (173): ABCA4, ABCG5, ABCG8, ACACB, ADAMTS4, ADCY10, AK4, AMN, ANGPTL4, AREG, ARG2, ARHGAP23, ARHGEF10L, ARHGEF40, ARTN, ASCL1, ASPG, ATP4A, C7orf57, CAPN11, CATIP, CBR3, CCL2, CCL24, CCN2, CD70, CES4A, CFAP263, CFAP90, CHRM1, CNN1, CPEB1, CPXM2, CTRC, CYB5R2, CYP11A1, CYP26B1, CYP4F11, CYP7A1, DDIT4, DDO, DDX4, DIRAS3, DNER, DTX1, DUSP26, DUSP4, DYNC1I1, ECEL1, EREG, EXOC3L4, EXPH5, EXTL1, FADS1, FADS2, FAM217A, FBP2, FGF21, FNDC4, FOSL1, FOXA3, FZD10, GABRR2, GCKR, GPCPD1, GPR37, GRHL1, GRID1, GSTO1, HACD4, HAPLN3, HBD, HDC, HEYL, HMX2, IGF1, IGFALS, IL17B, INMT, IQCN, IRX3, ISM1, JAML, KCNJ2, KEL, KHDC3L, KMO, LCN1, LGR5, LIPG, LRFN4, LRP2, LRRC73, LURAP1L, MEGF11, MMP11, MOGAT3, MYO7B, NDNF, NIPAL1, NPR3, NR4A1, OBSCN, OLR1, OVCH2, PAQR9, PCDH8, PDE1B, PDE4C, PDK4, PDZK1IP1, PHYHIPL, PI16, PLAUR, PLB1, PLD1, PLIN4, PPP1R1A, PRR11, PRSS3, PRSS35, PXDC1, PYROXD2, RAB30, RBP2, RNASE1, RNASE13, RNF183, ROR2, RRH, RTP5, RXRG, S100A12, SCGB1A1, SDSL, SEC14L3, SELP, SERPINA6, SERPINE1, SIX1, SLC13A5, SLC22A10, SLC22A16, SLC22A2, SLC25A34, SLC2A12, SLC2A5, SLC30A3, SLC43A2, SLC45A3, SLC6A12, SLC6A20, SLC9A3, SULT1C2, SULT1C3, SULT1E1, SYCE1, TAFA5, THRSP, TMEM120A, TMEM41A, TMEM45A, TNFRSF12A, TNS4, TREM2, TUFT1, UGT2A3, USH1C, WFDC2, WNT5B, ZDBF2, ZNF474, ZNF608
Column: 1471-2164-13-193-S3.xls-Sheet1-SDE_genes_2-fold_or_more_in_RNA-seq
Caption: We previously analysed the same MNEB and SNEB liver RNA samples using the Affymetrix 2**3**  Additional file 3Comparison of microarray and RNA-seq SDE genes  Click here for file

Genes (14): ABCG8, ANGPTL4, DDO, DIRAS3, FADS2, FOXA3, NR4A1, PLAUR, PYROXD2, RAB30, SELP, SERPINE1, TAFA5, TMEM120A
Column: 1471-2164-13-193-S3.xls-Sheet1-genes_which_were_2-fold_or_more_in_RNA-seq_and_microarray
Caption: We previously analysed the same MNEB and SNEB liver RNA samples using the Affymetrix 2**3**  Additional file 3Comparison of microarray and RNA-seq SDE genes  Click here for file

Genes (377): A2M, ABCA4, ABCC5, ABCG5, ABCG8, ABHD1, ABHD6, ACACB, ADAMTS4, ADAMTS5, ADCY10, AHR, AIF1L, AK4, ALDH1L2, AMN, AMPD2, ANGPTL3, ANGPTL4, ANK3, APCDD1, AREG, ARG2, ARHGEF10L, ARHGEF40, ARHGEF5, ARTN, ASCL1, ASNS, ASPG, ASPM, ATP4A, AURKA, BCAS1, BCL2L2, BIRC5, BLTP3A, BMAL1, BRCA1, BRD10, C7orf57, CA3, CABYR, CANT1, CAPN11, CATIP, CAVIN1, CBLIF, CBR3, CCL2, CCL24, CCN1, CCN2, CCNF, CD70, CDC20, CDCA3, CDCA5, CDH1, CDKN1A, CDKN2C, CENPE, CENPF, CERS6, CES4A, CFAP263, CFAP90, CGREF1, CHD9, CHRM1, CILK1, CKAP2, CNN1, COBLL1, COL27A1, COLGALT2, CPEB1, CPQ, CPXM2, CREB3L3, CREBRF, CRYBG1, CTRC, CXCL17, CYB5R2, CYP11A1, CYP26B1, CYP4F11, CYP7A1, DDIT4, DDO, DDX4, DIPK1A, DIRAS3, DNER, DOP1B, DTX1, DUSP26, DUSP4, DUSP8, DYNC1I1, DYRK1B, ECEL1, ECT2, EFNA1, EGR1, EIF2AK3, ENC1, ENTREP1, ERBB2, EREG, ESPL1, EXOC3L4, EXPH5, EXTL1, FADS1, FADS2, FAM217A, FBP2, FBXL14, FETUB, FGD5, FGF21, FICD, FNDC4, FOSL1, FOXA3, FOXM1, FZD10, GABRR2, GADD45G, GARIN1A, GATA4, GCKR, GCLC, GDE1, GDPD1, GHR, GK, GLDC, GNE, GNMT, GPCPD1, GPNMB, GPR37, GPRC5A, GPX3, GRHL1, GRID1, GSTA3, GSTO1, HACD4, HAL, HAPLN3, HBD, HDC, HEYL, HJURP, HMGCR, HMX2, HSD17B2, HSF2BP, IGF1, IGFALS, IL17B, IL1R2, IL1RN, INMT, INTS7, IP6K2, IQCN, IRS1, IRX3, ISM1, JAML, JMJD1C, KCNH3, KCNJ2, KEL, KHDC3L, KIAA0753, KIF20A, KIF22, KIF2C, KIFC1, KLF15, KLF9, KLHL24, KLHL25, KMO, LCN1, LGI4, LGR4, LGR5, LIPG, LOXL4, LPIN1, LRATD1, LRATD2, LRFN4, LRIG1, LRP2, LRP6, LRRC32, LRRC73, LURAP1L, MAN2C1, MAP2, MARCO, MEGF11, MEP1B, MFSD2A, MISP3, MKI67, MMP11, MOB3C, MOGAT3, MXD3, MYO7B, MYOM1, N4BP2, NDNF, NES, NIPAL1, NPR3, NR4A1, NUMB, OAT, OBSCN, OLR1, OVCH2, P2RX4, PALLD, PAQR9, PCDH8, PDE1B, PDE4C, PDK4, PDZK1IP1, PHYHIPL, PI16, PKHD1, PKLR, PLAUR, PLB1, PLD1, PLIN2, PLIN4, PLK3, PLVAP, PPARGC1A, PPDPFL, PPP1R1A, PPP1R3B, PPP1R3C, PRC1, PROB1, PRR11, PRSS3, PRSS35, PRSS53, PSRC1, PTPRZ1, PXDC1, PYCR1, PYROXD2, RAB30, RAP1GAP, RBP2, RCAN1, RGS16, RHOBTB3, RMDN3, RNASE1, RNASE13, RNF103, RNF125, RNF183, ROR2, RORA, RRH, RSPRY1, RTP5, RXRG, S100A12, S1PR3, SCGB1A1, SCTR, SDSL, SEC14L3, SEC16B, SELP, SEMA4B, SEPTIN4, SERPINA3, SERPINA6, SERPINE1, SHROOM1, SIK1, SIK2, SIX1, SLC13A5, SLC17A2, SLC17A4, SLC22A10, SLC22A16, SLC22A2, SLC22A5, SLC25A25, SLC25A30, SLC25A33, SLC25A34, SLC25A48, SLC2A12, SLC2A2, SLC2A5, SLC30A3, SLC43A2, SLC45A3, SLC51A, SLC6A12, SLC6A20, SLC7A5, SLC9A3, SLCO4A1, SMAD1, SMPDL3B, SNCAIP, SPAG5, SPATA20, SPIDR, SPOCK1, SPTY2D1, STEAP4, STK10, STMN1, SULT1C2, SULT1C3, SULT1E1, SYBU, SYCE1, SYNJ2, TAFA5, TBC1D30, TCAIM, TGM5, THBS1, THRSP, TICRR, TIMD4, TLE1, TLE4, TMEM120A, TMEM41A, TMEM45A, TMEM98, TNFRSF12A, TNS4, TOP2A, TPX2, TREM2, TRIB1, TROAP, TUFT1, TXNL4B, UBE2C, UGT2A3, USF3, USH1C, VNN1, WFDC2, WNT5B, XPO1, ZDBF2, ZDHHC8, ZNF474, ZNF608
Column: 1471-2164-13-193-S2.xls-Sheet1-Human_Gene_ID
Caption: expression data generated. DEseq analysis showed that 413 genes were SDE (FDR of 0.1%), **2**  Additional file 2Table SDE genes and their fold-change  Click here for file

Paper: PMC3465249
